Paper: PMC11773040
Gene lists read by software from the paper's tables and supplementary files (Rummagene). Names were converted to human gene symbols, whatever the organism studied; row order is not kept.

Column: mmc1.docx-1-Sensors
Genes (16): PSMD1, RPS13, RPS15, RPS16, RPS17, RPS18, RPS19, RPS20, RPS21, RPS23, RPS24, RPS25, RPS26, RPS27, RPS28, RPS5
